Paper: PMC12483933
Gene lists read by software from the paper's tables and supplementary files (Rummagene). Names were converted to human gene symbols, whatever the organism studied; row order is not kept.

Column: fonc-15-1635596.nxml-Table_2-Gene_symbol
Genes (7): ATIC, CDKN1A, DNAJB9, EDEM1, GABARAPL1, RAB1A, VAMP7
